Gene lists read by software from the paper's tables and supplementary files (Rummagene). Names were converted to human gene symbols, whatever the organism studied; row order is not kept.

Genes (13): CXCL8, SLC2A4, SIRT1, RELA, B2M, NFKB2, MAPK8, NFKB1, PGK1, IKBKB, PPARGC1A, ADIPOQ, CCL2
Column: 12020_2018_1544_MOESM1_ESM.docx-0-Gene_Symbol
Caption: RNA isolation from tissues was performed as previously described [**1**]  Supplementary Information

Paper: PMC5893655
